Source: Rummagene, which extracts columns of genes from supplementary tables. Genes are given as human symbols even where the study used another organism, and not in the table's order.

Genes (1415): STAMBPL1, NUDT2, TFF3, PPIC, ARL4D, MYORG, GHR, SCG3, APOL3, CRISP2, BPIFA2, REXO2, EIF1AD, ALDH2, COLGALT1, ADGRF5, ALCAM, PROC, SHANK3, NFKB1, RAP1GDS1, PLA2G12B, IDH1, SFRP4, JUND, IFNL3, ALAD, PATE4, SPON2, IRAK4, KIR2DL3, CST1, STX7, AGT, EPHA1, DEFB1, TNFAIP8, PIP4K2A, RBM17, RNPEP, CAPG, CXCL12, DCTD, NT5C3B, HBEGF, ALDH3A1, IL1RN, S100A12, OBP2B, CCS, MAPRE1, TNFRSF19, ADK, STARD5, GP5, HBQ1, DCTPP1, FOLH1, CR1, ANTXR1, MPST, CLEC4C, GLTPD2, POMC, SH3BP2, SVEP1, GPC1, DUT, B3GNT8, ITLN1, MAGI2, IFI16, PLEKHA7, GSTM4, PEAR1, EDAR, CINP, B3GAT3, APRT, CLPS, CST5, CA1, TCN2, COL6A3, GAS1, MAPK3, CREG1, AKR1B1, GBP1, CPA4, SLIT2, CD300A, ITIH3, ITIH4, TGFBI, COL15A1, ERAP2, HYAL1, FAH, COL11A2, MMAB, CILP2, SERPINF1, GLCE, SHH, FIS1, TNFAIP6, PILRA, ICAM1, C1QTNF9, RGS18, SEZ6L, WIF1, PLTP, NETO1, CCL8, NPPB, QSOX2, ACADSB, ART3, PCYOX1, CCL11, TNFRSF11B, SFTPB, WFIKKN2, DPEP2, HLA-DQA2, CPQ, APOH, BTD, PRCP, CHAD, PRPSAP2, RFK, C8G, BCHE, PLOD3, TFF2, ENG, BRSK2, GZMA, IFNGR1, SIGLEC14, CCL5, G3BP1, CST7, POR, GALNT16, COL10A1, NMT2, FN1, CD33, NEGR1, RPS6KA1, KL, VWF, PLAU, EDIL3, IGSF8, HDGF, ARL3, FCGR3A, PSMB1, ABHD10, NPDC1, NME2, LILRB2, ARHGEF25, SPINK1, PDCD1LG2, HDHD2, IL18RAP, HAGH, ZYX, GFRA2, CYB5A, PKDCC, TAGLN, CADM1, PREP, F11, IL2RB, FBLN1, CHRDL2, CLINT1, ANKRD27, ADH7, PSG4, MAP2K1, FTCD, CD200R1, ANXA4, PEBP1, SERPIND1, TFRC, NMRK1, HSPA1A, MPO, TPP1, LCN1, ESM1, PARP1, OPCML, IL15RA, PDHX, EGFLAM, GNMT, CA13, SERPINB4, GFRA1, REN, PHPT1, AOC2, GNPTG, IL16, EPHA2, LMAN2, IL17RA, CCDC134, ANGPT2, KREMEN1, CRHBP, CNN1, GPC6, DEFB104A, EGFR, FAM20A, PENK, COLEC12, IL9, SECTM1, LRRC15, GXYLT1, CTRB1, EVL, ENTPD5, MANBA, POLM, SCGN, PPIE, PRDX6, AKR1C3, B3GLCT, FLRT2, FGF2, TAX1BP3, C4BPA, TEC, CCL18, HS6ST3, MDGA1, LGALS3BP, KRT20, MTHFD2, ALDH6A1, NQO1, ENGASE, HPGDS, SIRPG, RTN4IP1, B4GALT1, MTHFS, PTGR1, BCAM, PDE5A, TTL, EGF, FOLR3, CR2, TAC1, MAPK12, HOMER2, FSTL4, ASIP, B4GALT7, GFRAL, GPNMB, CHST15, POFUT1, INHBC, RET, UNC5D, ENPEP, CTSD, EPHA4, SLITRK3, GSTO1, LRRTM4, NID2, NT5M, ANGPTL3, CNTN2, PTK7, RHOC, PAWR, FAM20B, PI3, REG1A, CRTAM, CRNN, FCRL3, CDCP1, CPM, B4GALT2, GUK1, TBCE, CD86, NMT1, CHST4, PCOLCE2, NNMT, NHEJ1, QDPR, ANXA5, PCSK7, DCLK1, CCDC80, MX1, PDIA5, PKP2, C5, NPTX1, CHMP2B, PSG9, SERPINH1, PYGL, MFAP4, TIRAP, GCA, ACBD7, BPI, ARG1, TNFRSF21, CSK, CST4, PCOLCE, BMP1, XRCC4, DNPH1, PGM2, IFIT3, TMEFF1, LRRC32, ROR2, ASL, IGFBP1, MAX, PSMD9, HAVCR2, SIGLEC5, LPO, C1QTNF5, NTF3, PLXNB2, SEMA6A, KLK14, C1orf56, LDHB, SAA1, PLA2G2A, LEAP2, IL6ST, DBI, LILRB1, DYNLL2, ATXN3, CSF2RB, TIMP2, ECI2, TXNDC5, CTSO, IDI1, KLC1, COCH, CKMT2, ARHGAP25, ADH4, HK2, LARGE1, SRGN, A4GNT, CHGA, FCRL1, PRKCB, TP53I3, PDCD5, ACAT2, ACAA1, CCL28, MMP9, GLRX, SFTPD, IL7R, GMDS, THBS2, PECR, FUT3, CHST9, SHBG, TAFA5, FGFR1, NTRK2, PSAPL1, NTN1, APOA1, MLN, HHIP, TRIO, RAD51D, NOTCH3, NUDT12, ENPP7, NRXN3, HP, MIA, ADA2, IL36R, DLK2, MGP, LY9, DPP7, VIM, CTSH, CEL, TCN1, OLFM2, ARFIP1, CPLX2, NPNT, VOPP1, TRIM3, PMM2, MCEE, BDH2, LILRB5, ANXA11, PMM1, PDK1, IL33R, HNRNPAB, EHBP1, DAPK2, DECR2, FAM151A, TXNDC15, MATN3, RCN1, LRPAP1, LDHC, SULT1A3, FGG, CD58, TREML1, FRZB, PPID, VWA1, PCSK1, TREM2, MICA, PGM1, PPP2R5A, ADAMTS5, CLMP, SAA4, SDF2, EFNB2, RSPO3, VTA1, CCL16, THG1L, MUSK, CTSB, KRT5, NUDCD3, IL6R, ATRN, MTRF1L, SUMO3, HEXIM1, LANCL1, PTHLH, ACOT13, TSTD1, APLP2, TREM1, UGDH, INPP5B, MANSC4, CD48, SMOC2, VWC2, RSPO1, CDHR5, PRSS3, SEMA4C, ROR1, DLK1, MGAT4B, TMEM132B, CPOX, PSAT1, OSMR, SERPINF2, SPOCK3, CFHR5, CCL25, ADAMTSL2, CNDP1, DMKN, NDST1, MMP10, RAB6B, PROS1, CD46, TNFRSF17, FAM3D, PROK2, HAVCR1, LEPR, SRI, GKN2, PRSS22, DSCAM, RBP1, SIGLEC7, PFKM, NRP1, FOXO3, UPP1, GRHPR, FGFR3, TNFSF8, ACADM, FABP1, GPCPD1, UBE2C, BIN1, GUSB, FCN3, DKK3, SNPH, HABP4, CFL2, GLB1, PSAP, PRPSAP1, SLITRK6, ALKBH3, SEMA5A, ENPP6, CPXM1, ENPP2, QPCT, MAPRE2, CCL7, FCMR, PGLYRP1, RGMA, RAB22A, MSMP, ST13, NLGN2, CHI3L2, AZGP1, NT5C, PMEL, UCMA, CD36, EPHB2, LCN2, RTP4, BOLA3, ACE, LAYN, ADAM23, APOF, TRDMT1, MMP2, ATP1B2, IL1R2, EPHB4, PNLIP, C1orf198, CNTN1, ADM2, EPHA5, RETN, NRP2, CFB, UNC5C, PIGR, TGM2, NUDT9, MAPK8, DEFB4A, GALNT13, YWHAB, ALDH1A1, HTN3, C9, ITGA2, SDSL, HRG, SCARA5, LUM, CTSF, ADH1C, CD68, HAPLN1, ACP5, F5, APMAP, SELL, SERPINB5, SELENOW, CCL21, IDUA, PCSK2, WBP2, WWOX, ISLR2, GGH, METAP1, SPARCL1, PTPRU, FCRLB, HGD, MAP3K3, VSIR, OLA1, GCLM, SMAD1, ADH5, PNLIPRP2, LIPN, ADGRE2, ADI1, CASP3, APOBEC3G, ENDOU, LYVE1, DTD2, TRIL, BMPER, RPN1, CEMIP2, IGLL1, KLK11, NCR3, BPNT2, SRA1, AKR1A1, MMP12, MSMB, SERPINB8, BPIFB1, IGF2R, CCN3, REG3G, RRM2B, FCGR2B, GSTM3, COL2A1, ANGPT1, PNKP, FCRL4, TAPBP, C1QTNF3, SEMA4A, CRYGD, DNER, LINGO1, LRP10, PLA2R1, CAPN2, STAT6, IGFALS, ROBO2, TMEM106A, AGRP, PDGFRL, HS3ST3B1, TNXB, AIF1, RECQL, TESC, CFHR2, ETFA, LIMA1, NDE1, CPLX1, MDGA2, ATF6, GAA, CDKN1B, PPP1R14A, PRDX1, NTN4, GLRX2, ARSB, PF4, NRCAM, PLA2G7, IGFLR1, WFDC1, AFM, CDH17, SYK, IL2RA, ELMO1, UBXN2B, RAB1A, PDGFRA, CRABP2, FGL2, OAF, ALPG, CALCB, ESD, LYPD3, HSPG2, ACYP2, HSPA13, LYPLAL1, TMEM132C, LECT2, LRP8, CHST12, TLR1, PTEN, GP1BA, CTSS, PLAUR, CYTL1, PDGFD, THSD1, ST3GAL1, CHST11, IHH, GSS, ARPC1B, SOD3, CYRIB, CCL14, PCNP, FAM234B, C1QL1, SPINK2, CFHR3, LEFTY2, TIMP3, SEPTIN11, ALDH3B1, SIRPA, SAT2, KLK10, TNR, AMY1A, TNC, MAP1LC3A, SERPING1, PARVA, SIGLEC6, CTSV, CD72, SMAP1, APOE, SCIN, BDNF, C7, CLEC3B, NMRAL1, CDNF, KNG1, NCAM2, POGLUT3, FJX1, PRXL2A, PZP, CNTN5, ADAMTS13, GATM, OMD, APOC3, LGALS4, EFEMP1, ANXA2, UNC5B, ADH6, MAN2B2, TREML2, POGLUT1, ERLEC1, RGMB, CBLN4, EGLN1, TMEM190, HADH, CLIC5, ECH1, CAT, TFF1, CALB2, ASRGL1, CAMK2D, CCDC126, RAD23B, RRM1, LGR4, C1S, APCS, EPHB1, BCL10, PLXNC1, SLPI, AMY2A, AHSG, PKLR, NBL1, CFI, PCBD1, TCL1A, PPIL1, WARS1, SLAMF7, GPC5, HS6ST1, HGFAC, CELA2A, MMP19, CEACAM8, CCM2, TEK, FAIM, AOC1, ITIH2, POMGNT2, CBLIF, LTF, CFH, SPP1, KLK7, SCARF1, SORD, KIAA1549L, FMOD, SELE, COL18A1, SEMA3E, RARRES1, CST2, FCN2, AP1G2, TPST1, CXCL11, KIT, HEXB, CDON, HSPB1, PDLIM1, ECM1, MAN1A2, SNCA, PF4V1, INHBA, HTATIP2, SFRP1, INHBB, SAA2, LAMC2, AMY2B, SPINK6, MMP1, LRP4, IBSP, IGF1R, SPINT2, FH, NOG, GPX7, CRP, COLEC11, ASF1A, ANGPTL1, SPATA20, MRC1, MICB, FLRT3, SIRPB1, SH3BGRL2, HIBCH, DEF6, TNFSF12, CYB5R2, CRTAC1, RPE, SEMA4D, WFDC5, RMDN1, HDGFL3, LRIG3, GRN, NLGN1, MANSC1, SELP, NQO2, LILRA6, B4GALT6, PNP, VAT1, STAT3, LRIG1, RIDA, HEXIM2, FUT8, PDCD6, TIE1, DSG2, GGPS1, CACYBP, SCUBE1, CHI3L1, MYBPC1, RPIA, GMPR2, GSTZ1, GZMB, SNX1, ARB2A, GDI2, SLITRK5, IL11RA, C6, NUDT5, IGFBP5, AKR1C4, CD209, SLAMF6, CD8A, FGL1, NEU1, SPOCK2, KIRREL2, SORCS1, FHIT, PYY, FKBP7, F10, ACVRL1, FAM171B, DECR1, ANTXR2, CAMP, MASP1, VTN, MTHFSD, CCN5, TNFAIP3, RIGI, GSTA1, SPINK7, LGALSL, ULK3, CXCL10, CD109, C2, CST3, FBP2, CRISPLD2, GC, FOLR2, ICAM5, SPINK4, XXYLT1, ENPP5, TNFSF15, LHB, APOC1, CHIT1, PIK3CG, F13B, FCN1, TNFRSF1A, GLO1, NTRK3, USP8, CRAT, NOTCH1, LILRA2, CTSE, MIF, MZB1, CLSTN1, ABLIM3, CCL17, SERPINE2, MAPK9, GLRX3, DLL1, CLEC12A, GUCA2B, CNTN4, GOLM1, CD300C, SH3GLB2, TMEM132D, HMOX1, MFGE8, APOM, GM2A, STC1, LILRB3, SRL, RTN4R, GLIPR2, TPST2, KLB, UXS1, PEX14, TYRO3, CNRIP1, PCSK9, AKR7A2, CCN4, MMP8, EPO, MDH1, ITPA, STX8, CHKB, CD7, UBE2N, CTRB2, RIPK2, EPHB6, UGT1A6, CDH5, INSR, FGFBP1, FGFBP3, TPSAB1, COLEC10, FAM177A1, GNLY, FBP1, HSD17B14, GZMK, CA12, SELPLG, GABARAPL2, PTPRJ, PCBD2, VWA2, NT5C2, IL17RD, THBS1, PGLYRP2, CXCL6, FKBP1B, ANG, ACP1, CRLF1, CST6, DKK1, IL5RA, A4GALT, SERPINB13, MATN2, NT5C3A, PTN, PGLYRP3, STIM1, CRELD1, GREM1, MAPKAPK2, METTL24, ABO, FCGR3B, SCUBE3, IGFBP7, SPINT1, KYAT3, LSAMP, S100A16, LIFR, HSP90B1, COMT, QPCTL, TWSG1, COL6A2, A1BG, PPIH, COL6A1, GSN, MATN4, NPTXR, BOLA1, CCL23, TG, B3GNT2, DPT, SCARF2, ISOC1, SPINK5, NCAM1, TAPBPL, GMPR, MDK, RBP4, RAB31, TGM3, FLT1, JAG1, MSR1, CXCL1, IFNLR1, APOA4, PSG3, DHX58, ARF4, CCDC50, ALOX15B, HAPLN4, TLR3, ITIH5, EVA1C, HSF1, NPW, POFUT3, AGRN, CA3, PPT1, IGSF3, MMP7, NTM, PDLIM4, GPT, PELO, KYNU, TXNL4B, DSC2, SHMT1, IDI2, CD200, GAS6, THBS3, IGLON5, SPON1, CXCL16, VPS26A, SH3BGRL3, IL18R1, EBI3, CD177, IL10RB, CA10, XPNPEP1, NME4, AMBP, GDF15, IL20RA, IGDCC4, GSTT2B, MYZAP, CHL1, CD14, IL22RA2, MPPED2, NFASC, MYOC, PPA1, IL27RA, RELT, GNRH2, MGAT4C, CPN2, IER3, F2, ACAT1, FAM3B, CXCL9, ACP6, RFESD, BCAT2, ADH1A, DDOST, MGAT2, C1QC, IRAG1, NSFL1C, GSTM1, LGALS3, PXDN, APP, TGM4, BTN3A3, SAR1A, IL12B, IL1RAP, LGMN, LRP11, ROBO1, MFAP2, ART4, NT5DC3, MANEA, ADIPOQ, CRH, FABP2, CD59, SNX8, DPEP1, ITPKA, PLEKHA1, AIF1L, RBP7, LAP3, PRG3, IVD, ZG16B, ZFAND1, SMPD1, FCRL6, KLK8, PDGFRB, REG4, CCL15, ACY1, TIMD4, LGALS9, SNUPN, NDRG3, CHMP3, S100A7, OXT, HBZ, PDXK, SARS2, PLG, TIMP4, APOL1, UST, ASPN, APOB, SPART, RARRES2, KRT1, HINT1, IL1R1, SWAP70, BST1, TNFRSF1B, CROT, PLCG2, ADAM22, LGALS2, HPCAL1, NELL1, USP15, DTD1, FUT5, KLKB1, TALDO1, NT5E, COL9A1, CBLN1, TMEM132A, CD274, ENO3, CPB1, THBS4, UROS, CCL19, CRYZ, TF, TPSB2, PIANP, GRAMD1C, AASDHPPT, CLEC1B, POSTN, CLSTN2, CBR1, PDCD6IP, RSPO4, PLAT, BCAN, F7, SCGB3A1, APOA5, LRRC4C, MCF2L, MET, ERAP1, VEGFA, PLCG1, CD5L, FER, LCT, VNN2, REG1B, UGT1A1, BET1L, CA8, MBL2, PCDH9, PCDH10, CREB3L4, LOXL3, GLIPR1, ST3GAL6, CA6, TMEM9, PAM, SIGLEC1, ASPH, LRP12, CFHR4, PPCS, SEMA3G, NTNG1, NID1, PTGFRN, CYB5D2, INSL5, UROD, MINPP1, EMILIN3, GSTP1, MST1, OLFM1, CPNE1, ENTPD1, MAN1C1, SIGLEC12, AKR7A3, RALB, UBASH3B, SLITRK1, NMB, CCL22, LBP, PLEK, FETUB, OGN, DARS2, SCO2, GSR, IL12RB1, VIT, LY75, PARK7, ACAN, LCP1, LYZ, AGFG1, PMVK, HTRA1, NUCB1, FBLN5, GNPDA1, MTHFD1, CRADD, FAS, IGFBP3, SIGLEC9, PSMB4, REG3A, DDT, ARRB1, HEBP1, SMOC1, CLN5, SPINT3, PSG5, CSF1R, CNTFR, CRYBB1, PIP, TGFBR3, PLXND1, TSG101, ITIH1, KDR, CD55, AMIGO2, PSME2, CXCL5, POLI, BOC, CBL, CPB2, KLK3, CNPY3, CCL27, ESAM, PSME1, NEO1, ADAMTSL1, TMEM106B, UBLCP1, SDCBP2, CBR3, H6PD, CRIPTO, CTSZ, ASAH2, CCNH, ANXA1, OLFML3, TNFSF13B, FCGR2A, DUSP28, FSTL1, CFHR1
Column: BRB3-15-e70625-s001.xlsx-Supplementary_Table3a-Gene

Genes (1661): PTGR1, CTSB, SLIT2, TSPAN1, PRTFDC1, PCDH17, ARG1, MICALL2, TNFRSF8, SEMA3F, CCL21, ADAM12, CCL25, CD4, NUDT16, TLR4, SIL1, MOCS2, PCBD1, PRR4, FST, CTBS, STAT2, TNXB, OSTN, MOG, TIE1, LACTB2, CDA, MST1, PAMR1, MCFD2, CD46, IFNG, BCAN, GRPEL1, IL17D, TOP2B, CR1, MIF, MYO9B, REG1B, GFAP, CA9, TGM2, CA4, CTSO, TCL1A, SULT1A1, CLPS, PTX3, FASLG, DSG4, TMPRSS15, SPINT1, CNDP1, CTHRC1, EPPK1, YES1, CD7, RABEPK, IL20RB, KAZALD1, CPXM2, BAMBI, LPL, EHD3, SDCCAG8, SERPINE2, CHLSN, RGMB, PCDH7, STX7, ATXN3, NELL2, PTPRB, CPVL, CCL2, KLK4, GMPR2, APOA4, PLAT, IL10, MGMT, CD101, STX4, PACS2, PI16, MECR, PTS, KIRREL2, HSPB6, EPGN, CD1C, CRYZL1, SIGLEC5, VSTM2L, CFHR5, EGLN1, CEACAM6, APOBR, ITIH4, OLFM4, TNFRSF11A, LGALS9, EPHA2, DDHD2, MSRA, TPSD1, MICA, GPA33, GZMB, ATXN10, SETMAR, HMOX2, ECHDC3, PTPRF, GIMAP8, ACADSB, HNMT, HSPB1, SHMT1, IL1RAP, ADGRB3, TGFBR3, TMEM106A, IFNLR1, DKK1, CD83, CDHR5, B4GALT1, IGSF8, AKT3, AXIN1, SDC4, HS6ST1, TNFRSF10B, BCAT1, FGFBP1, BPIFA2, OGN, SAXO6, PPM1F, GALNT5, CETN3, LMNB1, INHBB, ACP6, TBC1D17, SLC27A4, CGA, CELA2A, CDH6, DTNB, IL2RA, ATOX1, EGF, DDR1, PGA4, QPCT, LEPR, GPNMB, FGF5, RELT, C1QTNF6, AAMDC, EPHB4, IDO1, DEFA1B, PTK7, KRT18, ADAMTS16, CD86, UMOD, EDAR, FCER1A, F13B, CD59, PSTPIP2, STK4, CHI3L1, HAVCR1, VSIR, ICAM5, SORCS2, GAL, MSMB, TNFRSF1B, IL18R1, CD300LG, CALCA, PPIE, ADM, BACC1, EHBP1, CXCL5, ICAM3, MEPE, OXT, SPRR3, BOLA1, ERP44, SOD1, CDH3, TPK1, GIP, ROBO1, CDC27, SEZ6, CASP1, PARP1, LAMB1, CANT1, TRIM58, ALDH3A1, LEFTY2, TARBP2, TREML2, DNM1, SNX18, GMPR, VCPKMT, EDDM3B, CCDC134, PPP2R5A, ACRV1, DOK2, AMBP, CRYBB1, CDSN, CA1, FTCD, CSF3, CD302, ANGPT1, CELA3A, PSAP, IL17RA, PXDNL, PDE5A, MMUT, FAM13A, LCN15, CSPG4, PRND, CASP9, PPP1R14A, CRH, NCAM2, IL36A, EFEMP1, CXCL6, CRNN, RBP1, PINLYP, TXNDC5, LTB, C9, PDCD1LG2, QSOX1, CHGA, EPHX2, DPP7, TDP1, CD14, TRIM5, PON3, MESD, PDIA3, DTD1, MELTF, IL17RB, ATP6V1G2, STX16, LRRN1, GNPDA1, GYPA, IL7R, NTRK2, IL33R, GSTA3, CES3, FABP6, LDLRAP1, C8B, NFKB1, CEMIP2, PCSK9, IL6ST, PAG1, CA14, SIGLEC1, CENPF, HSPG2, AMPD3, APCS, IFI30, PCBP2, CA6, ITPR1, WFDC2, CPM, BCAM, BGLAP, VWA1, TRDMT1, KLK11, GRHPR, USP8, S100A11, IL22RA1, SH3BP1, GP2, GASK1A, VIT, CRISP2, PDIA5, RPE, GLT8D2, FCAMR, FOLH1, PRG3, OPTC, ROBO2, SUMF2, TGFB2, TOR1AIP1, TNFRSF10C, OSM, LECT2, MDGA1, DPEP1, IDUA, PLCB2, SMOC1, FNDC1, SSC5D, HAVCR2, IL19, MANSC4, GNPDA2, TNN, PTPRK, LAG3, MMP7, RET, CHL1, PODXL, ZBTB16, DRAXIN, CLIC5, NPY, WWP2, ANXA3, MPI, CSF2, STC2, CD79B, CD33, CXCL12, PRSS22, TRAF2, FUT5, AREG, C1QL2, TAFA5, GCNT1, MSR1, MTHFSD, CRHBP, PDGFRB, INPP5D, ADAMTSL4, MAN1A2, SERPINI2, GFRA3, HBQ1, FCGR2A, DKK3, CD300LF, CFHR4, MAMDC2, GC, CHRDL2, BAG3, PRAP1, REG3G, GRP, NCAM1, PSRC1, SOD2, RECK, ITGB2, SKAP1, CXCL9, DYNLT1, CNP, PSCA, PF4, SCAMP3, FKBP7, RAPGEF2, NOMO1, ITGBL1, TMPRSS11D, VEGFC, ENDOU, CTRL, COCH, DBI, CD274, PECR, RAB6A, CLEC1A, BTN1A1, CDH17, MARCO, AHSG, EXTL1, VMO1, THTPA, LRG1, IGFBP7, CD276, NCS1, ADA2, SFTPA2, ENPP5, FGFR4, TGFB1, PSAPL1, PHYKPL, STC1, CD22, NT5C3A, SWAP70, TXNDC15, KLRF1, SLAMF1, EGFLAM, CAT, CST3, PXN, FCRLB, NCR3LG1, PTN, VCAN, RTN4IP1, TYMP, GOLGA3, MPHOSPH8, FUCA1, FLRT2, CD248, IFNGR1, NPHS1, SULT2A1, GBP1, LRP11, GHR, MEP1A, C7, CLUL1, CTSD, CACNB3, CIAPIN1, TNFRSF21, FBLN2, GGACT, ARSA, SERPINB1, PIK3IP1, CCN3, TNFRSF19, RANBP1, CD164L2, F11, VWC2, CXADR, PALM2AKAP2, PKLR, RNF149, KRT5, SOST, CXCL10, EPHB6, DSG3, PRKAB1, GLO1, GUCA2A, ITGA2, SLC39A14, PON2, PIGR, AMIGO2, PKN3, ANXA4, TIMP4, COL18A1, SPON2, CEACAM20, MRC1, PYY, EPO, PRDX1, ITGA11, INSL4, DRC8, ISM1, CD209, AOC3, NRCAM, RABGAP1L, PAM, ERMAP, DCXR, TNFRSF13C, CCL15, ADA, APEX1, AKAP12, HSDL2, DAPP1, ECHS1, ADAM9, CD177, PLAU, MUC13, GBP2, DKKL1, ITGB6, SPTLC1, AMBN, CASP7, MMP3, CERT1, FCGR3B, ANXA10, RIGI, ARFIP1, OMD, PBXIP1, TIMM10, BST2, CD160, NOS2, FADD, LGALS4, CHAC2, SIGLEC7, APPL2, GFRAL, SCGN, VGF, GDNF, ACTA2, DCN, PDIA4, HLA-E, PADI4, CELSR2, PNLIPRP1, TALDO1, RRM2B, CBLN4, CD8A, VWF, TYRO3, PLA2G4A, CCL18, NT5E, CHCHD10, TEF, TFPI, TF, FCRL3, NCAN, TANK, MYOC, RAB44, AFM, FLT4, CD36, SPRED2, CRIPTO, SPINK1, LRPAP1, RALB, TJAP1, APBB1IP, DCBLD2, CCL7, TNC, TPMT, KITLG, CCL17, PILRB, IL34, PRDX6, HMBS, CSTB, HBEGF, WASF3, PEBP1, TGOLN2, SCPEP1, CREG1, PBLD, CXCL13, BMP6, CALCOCO2, PCSK7, FCN1, ADAMTS13, ANGPTL4, P4HB, LIPF, LRRFIP1, TMEM25, CTRC, ENPP6, GUSB, SFRP4, ACOX1, SAT2, PNMA1, ACP5, NOTCH3, DCTD, ACOT13, ERC2, ZP3, PAEP, CLEC3B, VNN2, SHISA5, BTC, PPCDC, LY75, SPON1, HEXIM1, NPPB, MERTK, JAM2, SPINK8, LRRC25, PIBF1, ITGAM, MEGF10, SNCG, IL10RA, TNFRSF13B, MSLN, THSD1, CYB5R2, SMAD3, PRKAR2A, AP1G2, FBN2, TMPRSS5, ACHE, APOL1, MEP1B, COMT, COL9A1, TXN, RTN4R, KLK8, PDGFRA, GOT1, SERPIND1, TBC1D23, DMP1, MTR, KLB, FOLR1, CD300E, SH2B3, SPARCL1, PRRT3, CPA2, ZBTB17, TXNDC9, MFGE8, DSG2, PGLYRP4, AP3B1, CR2, NEO1, LAYN, NFASC, PARK7, KLK13, PCOLCE, ERBB4, ADAM22, HRG, A1BG, SPINT2, SEPTIN9, CCL22, CCL8, ST6GAL1, ERN1, CDHR2, OLR1, LIFR, NTRK3, CLMP, IL18, CD164, CTSV, CXCL16, KLKB1, SIGLEC10, TRIM21, WARS1, IL31RA, FNTA, CPXM1, ITIH3, CASP10, SLC16A1, PSMD9, FOXO1, KLK15, AMY2B, CLGN, SNX15, CNTN1, SCGB1A1, CRYGD, PON1, SNX9, SPINK2, CD300C, POMC, TMEM132A, BTN2A1, PTH1R, SUSD4, DHRS4L2, MMP10, VWC2L, LPCAT2, NBL1, PRG2, RBP2, PARD3, USP28, LGALS3BP, POSTN, FGL1, KLK1, EPHA1, CX3CL1, ECI2, CES1, CTSL, TPP1, NOTCH1, CHAD, PENK, RALY, PVALB, DDC, SBSN, ADAM23, CD207, MITD1, PTPRC, LAMA4, PLA2G15, TFPI2, IL1RN, SLC4A1, DCC, HDDC2, SERPINF1, SELL, APOF, CTSC, MAPK9, FOLR3, SDHB, WNT9A, NUDT2, CEACAM19, TIMP2, IRAK4, DUSP29, CGREF1, PLA2G1B, CASP8, SLITRK1, PER3, ADGRD1, AARSD1, CCN5, ZFYVE19, ITGB5, F12, MCAM, BMPER, IL6R, IL36R, IGDCC4, IL7, NECTIN4, TTF2, LYVE1, RBM17, CCL4, NIT1, AMY1C, HEBP1, BPIFB1, SUSD2, GZMH, RIDA, CD58, MMP12, PLTP, TTR, KEL, CCL13, BOC, SELP, HS1BP3, IFIT3, CKMT1A, VASN, TAB2, CHGB, RAB2B, TIMD4, LGALS7, CSF3R, F10, CPB1, ACY1, CYTL1, CD200, SLAMF7, CASP3, ACAA1, SPINK4, TSPAN15, WASHC3, SCRG1, MTUS1, SCG2, S100A13, TRIM25, COMMD1, COL6A3, ARL2BP, GGT5, TREH, CARHSP1, GP1BA, MTHFD2, LPA, SORT1, MET, MATN3, RBPMS2, CEP112, CLEC10A, HEG1, IL36G, CCL27, C1QTNF5, ADGRG1, PGLYRP1, RGMA, CD48, NRP2, FABP1, CA2, AIF1L, TSPAN8, HCLS1, COL5A1, WIF1, CLEC14A, PCDHB15, SLITRK6, KIR2DL3, BANK1, GSR, FSHB, VAMP5, FABP9, WFIKKN2, SH3GLB2, GIPC2, LTBR, IL1R1, LILRA2, GALNT7, PVR, DAPK2, PTPRS, FUOM, PLXDC2, TNFSF13, RNF43, CDNF, COL24A1, CD5, PODXL2, VASH1, GFRA2, BMP10, ROR1, FKBP1B, F3, COL28A1, GSN, MAP2, GPR15LG, CA12, CBS, AMOTL2, PLXDC1, FGFBP3, KLK14, ITGA6, LYPD8, AMFR, QDPR, PAXX, TNFSF10, DDT, ATRN, FAM3C, GPC1, FLT3, ADAMTS4, HRC, SRP14, LRIG1, PADI2, IDI2, LBP, CFI, ANGPTL3, GSTT2B, CCL23, SCARF2, ALCAM, KLRK1, KLK3, VAMP8, ENTR1, S100P, HSPA2, SIGLEC9, CDH15, ENPP7, APOA2, EDN1, PRTG, SMOC2, SERPINE1, GGH, SFRP1, GPC5, CCN4, NFATC1, EPS8L2, SPINT3, CRIM1, CTSH, PEPD, HGF, NPTX1, CD72, LTBP2, PLXNB2, MDH1, C1QTNF9, VNN1, IGSF3, C19orf12, PLG, CD244, DEFB4B, PROK1, CCL11, CPOX, SCARB2, TRIM40, MIA, PLB1, NRP1, HSD17B14, C1QTNF1, NPL, GGT1, TNFSF8, ADAMTS8, SSC4D, VSIG2, MVK, PPME1, SLMAP, GALNT3, HBZ, IMPA1, CST1, FCRL2, CEACAM21, EBAG9, EIF2AK2, THBD, ADAMTSL2, GNLY, ABHD14B, TNFRSF10A, PI3, CACYBP, VEGFB, S100A12, COL15A1, KHK, DBH, NTF3, CIT, DKK4, REEP4, TFF1, CD200R1, ZBP1, TFF2, BCR, ASPN, LTBP3, NOS1, VTI1A, CRTAC1, C6orf58, AFAP1, MILR1, ACP1, PM20D1, FABP3, LGMN, CCN1, VSIG10L, KLRD1, TNF, TLR3, DLK1, KIT, IL17F, ATP5IF1, SERPINF2, NIT2, TBCA, DDAH1, B3GNT7, PHACTR2, ACADM, C1orf56, GLB1, SIRPA, EVI5, SIAE, PROCR, SNED1, CEP170, DPT, CLEC12A, ADIPOQ, LUZP2, NUMB, SEPTIN8, TG, VTCN1, CNTN5, GSTM4, SMPD1, FAS, ADH4, LGALS3, CTSF, CCL28, TCN2, DNPH1, ARSB, SFTPD, MGLL, TFRC, OBP2B, AGT, C2orf69, SFTPA1, SELPLG, GRN, SEMA4D, BPIFB2, RABEP1, LTA, DEFB104A, PDCD6, ENG, PROC, CALCB, GP5, FBP1, TNFRSF14, MEGF9, CD109, AMY2A, ADGRE2, NINJ1, LPO, CKAP4, LATS1, JAM3, GRAP2, CD226, AIF1, FGF23, NEXN, SLA2, PTPRZ1, ASAH1, NSFL1C, TNFRSF1A, PGF, CST7, UXS1, TCN1, TPPP3, GPR37, RWDD1, HDGF, PRKG1, TNFSF13B, ARB2A, CTRB1, DPP4, CD40, HMOX1, C2, GCLM, ABO, MBL2, WFDC12, TMED8, IMMT, SCARA5, NXPH3, EZR, MINK1, CDH23, WASF1, FES, FAM3D, CRELD2, SORBS1, OSMR, FURIN, CA5A, PCDH9, COMP, ENO3, IQGAP2, FUT8, CRELD1, NOTCH2, KYNU, SIGLEC8, RBKS, FCRL1, OGA, SMPDL3A, CRYM, FSTL1, PRSS27, DPY30, SESTD1, LGALS8, GCHFR, SHH, SELE, ACYP1, HPCAL1, TNFAIP8, LCAT, ADAM15, SHBG, DPP10, CDH5, IGF2R, CST6, INHBC, BST1, MMP13, CD34, CEACAM8, CD2AP, KLK10, LY96, PRDX5, STAB2, CLU, CTSE, CNTN2, SERPINI1, FAM171B, ENPEP, TDRKH, SLAMF6, NHERF2, CLEC7A, DLL1, IL15RA, GZMA, TNFRSF9, SEL1L, DPP6, IGSF21, CD27, ENPP2, GPR158, CILP, HSBP1, BCL2, CNTN3, SEMA7A, IGFBP1, KDR, SPOCK1, LHPP, CPE, NHLRC3, ECE1, CST5, IGFBPL1, HLA-DRA, SCRN1, TLR1, TSPYL1, TP53I3, ST3GAL1, BACH1, SGSH, SUSD1, ACRBP, HAGH, ARHGAP25, DNMBP, F2R, LXN, LYPD3, PPP1R14D, CPA1, IL1R2, SNCA, ST13, CAPG, FAM20A, SPAG1, PRSS53, CEACAM5, GLRX5, LTA4H, SERPINB6, ANPEP, NFU1, AGER, DPEP2, GAS2, NPC2, MPO, CD38, ADH1B, RRM2, ESAM, IL10RB, SAA4, FGFR2, SERPINB8, TNFRSF11B, NPTXR, CFH, CEP85, ECM1, ASGR2, ASAH2, LRTM2, CD55, IGSF9, COL4A1, CXCL8, CRTAM, ASRGL1, APOC1, DNER, MZB1, DSC2, ACAN, F11R, TMSB10, PDCD5, FKBP5, SDK2, AMN, HSPA1A, ACVRL1, ACE, TXNRD1, ANXA2, GHRL, HYAL1, CSF1, SUGP1, CXCL1, YAP1, NFE2, LMOD1, CD300A, SEMA6C, TACC3, DBNL, GATD3, GLRX, PGLYRP2, IL5RA, CA13, FDX1, FETUB, ALPP, GIMAP7, TNFRSF6B, PILRA, CHIT1, CCS, BCHE, THOP1, MAP2K1, GPHA2, CRACR2A, F2, GSTP1, SELENOP, BDNF, CEACAM1, RETN, KLK7, CCL24, COLEC12, PTGDS, RSPO1, SLURP1, ITGB7, LZTFL1, KRT19, PMS1, AGR2, STXBP1, IL16, FGA, DXO, IFNGR2, GALNT2, HYOU1, CNTN4, HGFAC, LY9, MMP9, FCRL5, WFDC1, TNR, METAP1D, INSL5, IGHMBP2, AOC1, CLEC1B, TNFSF12, SDC1, SCGB3A1, PCDH1, AFP, AGXT, MASP1, UROS, SOD3, HADH, FGFBP2, GSTA1, F7, CD80, MTIF3, EFCAB14, ARHGEF5, VAT1, FHIT, ART3, KIAA0319, BNIP3L, PRDX3, HPGDS, CEACAM16, CDCP1, C5, IL22, FXN, APOH, ICOSLG, GIPC3, REG1A, RARRES1, ATRAID, NFKBIE, CHMP1A, ICAM1, MDK, GBP4, ANGPTL7, ANGPTL1, CCDC50, CSF1R, ANXA5, EDF1, RSPO3, MMP8, ERBB2, B4GAT1, CD6, CC2D1A, CLSTN2, LYZL2, MAN2B2, PROS1, FCRL6, SPP1, SAMD9L, PAPPA, SUSD5, MLN, TREM2, CLEC5A, C4BPB, NME3, CDH2, SIRPB1, SPINK5, LAMP3, IL12RB1, BCL2L15, GALNT10, CXCL11, TCTN3, MAD1L1, PFKFB2, TFF3, SCLY, CES2, PTPRN2, PIK3AP1, APOE, CPQ, REN, TNFAIP2, SPRY2, FN1, CLEC4M, GPIHBP1, RTBDN, NPTX2, PNLIPRP2, MEGF11, NT5C, PRELP, TYRP1, HMCN2, ADAMTS15, YOD1, HS3ST3B1, ESM1, XRCC4, CXCL17, VSIG10, ZPR1, ANXA11, PLA2G2A, IL4R, CXCL14, EIF2AK3, VAV3, ITGAV, LONP1, CHCHD6, CFHR2, GDF15, CCL19, ITIH1, STX8, APP, CCN2, TST, SCP2, CDON, HIP1R, CNPY4, PKD2, ALDH5A1, SIGLEC6, TGFBI, PCDH12, BTN3A2, CRADD, GRIK2, ENO1, MATN2, PTPRR, CD5L, ISLR2, NMI, BRSK2, AKR7L, SLAMF8, TACSTD2, CSF2RB, SERPING1, GM2A, FGF2, UNC5D, CRISP3, ELOA, INPP1, GART, MRI1, EDIL3, THBS2, GFRA1, MCEE, ANGPT2, SEZ6L2, BLMH, PDGFC, CDHR1, VEGFA, CEP43, ENTPD5, CCDC80, SERPINC1, ADGRE1, ACY3, SCN4B, PZP, ADAM8, FCN2, TNFRSF17, THY1, XCL1, HLA-A, BTD, FCGR2B, PEAR1, CEP20, CALCOCO1, CDKN1A, CA3, RASSF2, COL2A1, PDZD2, LY6D, MMP1, ANG, FRZB, SCG3, FXYD5, NPPC, MME, DBN1, CPB2, RARRES2, ICAM2, ESYT2, CD70, PMVK, IL12B, ITGAL, FAM3B, ODAM, NUCB2, TIMP3, GMFG, KIFBP, DSCAM, TIPE2, SUOX, CTSS, NELL1, KLK12, PTPRM, ADD1, GRK5, KYAT1, PYDC1, FABP2, EPHA4, RBP7, MAP4K5, VSNL1, ORM1, ALDH1A1, APOM, CALB1, REG4, SEZ6L, MAX, ARHGEF10, PMM2, SCGB3A2, ULBP2, PSG1, EGFR, THBS4, SUMF1, EFHD1, GGCT, ENTPD6, NID2, PGD, LCP1, SMPD3, CPPED1, IGFBP3, IGF1R, CD28, FABP4, ERBB3, REG3A, ERI1, PRSS8, LGALS1, GORASP2, RLN2, FCAR, NUB1, UBE2L6, UROD, TNFSF11, PLA2G7, OXCT1, C1QA, LRRC38, CPA4, IPCEF1, ITPA, LRRC37A2, TEK, SPINK6, DTX3
Column: BRB3-15-e70625-s001.xlsx-Supplementary_Table3b-Gene

Genes (79): DLG4, CSNK1G2, GLRX3, EFNA2, EIF5A, RHOA, NTRK2, DOT1L, KRT7, KRT5, CELA1, NFE2L1, TNFSF12, STAT1, MST1R, TP53, NTN1, HGFAC, MSTN, ACTN2, CBARP, ACADVL, ARPP21, ATP1B2, MAPKAPK3, DIRAS1, KPNB1, ALOX15B, C3orf18, CBX1, NLGN2, AURKB, FANCL, CALCOCO2, KRT1, ZP4, HNRNPK, DCLK3, NEURL4, ACVRL1, GIP, AMH, GABARAP, SGTA, GNGT2, SH3BP2, NAB1, KRT72, ASGR1, GPX1, YBX2, TAFA5, RMI1, SOD1, SHBG, TIAM1, PLSCR3, CD68, EFNB3, SAT2, TLE5, DVL2, LETMD1, ACVR1B, LINGO3, HIBCH, NR4A1, SEMA3B, HYAL1, PNPO, MST1, CIRBP, LRPAP1, EIF4A1, OAZ1, SLC4A8, INHBA, VAMP2, DAG1
Column: BRB3-15-e70625-s001.xlsx-Supplementary_Table3c-Unnamed_2

Genes (57): PHOSPHO1, EIF5A, KRT6C, MTR, MST1, MSTN, NFKB2, TP53, ZP4, ACVRL1, TNFSF12, CIRBP, THOP1, KRT5, KRT8, SOD1, RNF4, SAT2, UBE2Z, PLSCR3, GAMT, DAG1, KAZALD1, POLR2A, OGA, NCAM2, SEMA3F, DLG4, ACTN2, STK11, TAFA5, GABARAP, ADAMTSL5, CDK5RAP3, HYAL1, ATP1B2, TNFSF13, GIP, ADD1, BIN2, HGFAC, PMS1, INPP1, NTRK2, PCDH7, GADD45B, LRPAP1, HNRNPK, LMNB2, NLGN2, SKAP1, CALCOCO2, ASGR1, SHBG, ATP5F1D, NAA80, MGMT
Column: BRB3-15-e70625-s001.xlsx-Supplementary_Table3c-Unnamed_17

Paper: PMC12152256 (part 1 of 4)
